Source: Rummagene, which extracts columns of genes from supplementary tables. Genes are given as human symbols even where the study used another organism, and not in the table's order.

Genes (145): AASDHPPT, ABCE1, ADAMTS9, AGL, AHCY, AHSG, ANXA1, AP2B1, APOA1, APOC3, APOE, APRT, ARCN1, ARF4, ARF6, ARG1, ARID1B, ATXN2L, AXL, BAG2, BAG6, BLMH, C3, C4A, CACYBP, CAD, CANX, CAPN2, CASP14, CAV1, CCDC87, CDK1, CDK2, CHP1, CNN2, COPA, COPB1, COPG2, COPZ1, CTSB, CTSD, CYFIP1, DIAPH1, DMBT1, DNAJC9, EHD1, EMD, ENO1, ERLIN2, ESYT1, FASN, FBLN1, FGB, FGG, FLII, FLOT1, GJA10, GNAI2, GSTP1, HLA-A, HSD17B12, HUWE1, ISG15, LARS1, LDHA, LDHB, LDHC, LGALS1, LGALS3BP, LIMA1, LSM12, MAP1B, MAP4, MOB1A, MSN, MT-CO2, MVP, MYBBP1A, NCALD, NIBAN2, NT5E, OLA1, PABPC3, PBK, PDCD6IP, PDIA6, PFKP, PICALM, PKM, PLOD1, PPIB, PPP1R12A, PPP1R3A, PPP2CB, PPP2R1A, PRDX2, PSMB2, PSMD2, PYGB, RAB14, RAB18, RAB35, RAB5C, RAC3, RACGAP1, RACK1, RHEB, RNH1, SAR1A, SEC16A, SERPINB3, SERPINF1, SERPINH1, SHROOM3, SLC25A6, SLC3A2, SLC5A5, SPTA1, SURF4, TAGLN2, TF, TIAL1, TLN1, TMCO1, TMEM33, TMOD3, TPM4, TRA2B, TSLIG3A, TTN, TTR, TXN, UBAP2, UBE2D3, UBE2M, UBE2N, UBE2V1, UBE2V2, UGGT1, VAPA, VCL, VCP, YKT6, YWHAE, YWHAZ
Column: EMS190879-supplement-Supplementary_Table_S1.xlsx-Supp_Table_S1-Unnamed_2

Genes (161): ACAT1, ACTB, ACTBL2, ACTC1, ACTN1, ACTR3, AGPAT1, AKR1B1, ANXA5, AP2A2, ARHGAP21, ARHGEF11, ARPC4, ATAD3A, ATP1A1, ATP5F1B, BAIAP2L2, CAD, CAND1, CAPZA1, CAPZA2, CAPZB, CAV1, CCDC50, CCT2, CCT7, CLIC1, CNOT12, COPA, COPB1, COPB2, COPG1, CORO1C, COXFA4, CTNND1, CTTN, DAPK1, DECR1, DPYSL3, DSG1, EDIL3, EEF1G, EFHD1, EIF3F, ENDOD1, ERBIN, ESYT1, EZR, FAF2, FLG2, FLNC, FLOT1, FLOT2, GART, GNAI3, GNB2, GNG12, GPRC5C, GSTP1, HACD3, HADHA, HSDL2, HSPA4, INF2, IPO9, IQGAP1, JUP, KANK2, KTN1, LAMC2, LDHB, LMNA, MAGT1, MELTF, MFGE8, MGST3, MICAL2, MICAL3, MPDU1, MT-CO2, MTHFD1, MVP, MYO1C, MYOF, NEXN, NIBAN1, OSTC, PDIA6, PDLIM2, PFN1, PGK1, PHB2, PHGDH, PHLDB1, PICALM, PKP2, PLS1, PLS3, POTEF, POTEJ, PPP1CA, PPP1CB, PPP2R1A, PRDX3, PRDX6, PSAP, PSMB2, PSMD2, PTPN14, PYCR1, QPCTL, RAB7A, RAC1, RRAS2, S100A8, S100A9, SAMM50, SEC13, SEC16A, SFXN3, SHROOM3, SLC25A1, SLC25A13, SLC25A3, SLC25A6, SLC5A5, SLC75A1, SLC7A5, SPTLC1, SQOR, SRC, SRGAP2, SSR1, STOML2, SURF4, SVIL, SYNCRIP, TGM2, TJP1, TMEM263, TMEM33, TPM1, TPM2, TPM3, TPP1, TUBA1A, TUBA4A, TUBB6, TWF2, UACA, UGDH, UQCRC2, VAT1, VCL, VDAC1, VDAC2, VDAC3, VWA3A, YWHAE, YWHAQ, YWHAZ
Column: EMS190879-supplement-Supplementary_Table_S1.xlsx-Supp_Table_S1-Unnamed_3

Genes (146): AAK1, ACTB, ACTG1, ACTR2, ACTR3, ADRB2, AGFG1, AGTR1, AMPH, AP2A1, AP2A2, AP2B1, AP2M1, AP2S1, APOB, AREG, ARF6, ARFGAP1, ARPC1A, ARPC2, ARPC3, ARPC4, ARPC5, ARRB1, ARRB2, AVP, AVPR2, BIN1, BTC, CBL, CD3D, CD3G, CD4, CFTR, CHRM2, CLTA, CLTB, CLTC, CLTCL1, COPS2, COPS3, COPS4, COPS5, COPS6, COPS7A, COPS7B, COPS8, CTTN, DAB2, DNAJC6, DNM1, DNM2, DNM3, DVL2, EGF, EGFR, EPGN, EPN1, EPN2, EPS15, EPS15L1, EREG, FCHO1, FCHO2, FNBP1, FNBP1L, FZD4, GAK, GAPVD1, GPS1, GRB2, GRK2, GRK3, HBEGF, HGS, HIP1, HIP1R, HSPA8, IGF2R, IL7R, ITSN1, ITSN2, KIAA0319, LDLR, LDLRAP1, LRP2, M6PR, NECAP1, NECAP2, NEDD8, OCRL, PACSIN1, PACSIN2, PACSIN3, PICALM, PIK3C2A, PIP5K1C, RAB5A, RAB5B, RAB5C, REPS1, REPS2, RPS27A, SCARB2, SGIP1, SH3GL1, SH3GL2, SH3GL3, SH3KBP1, SLC18A3, SLC2A8, SNAP91, SNX18, SNX9, STAM, STAM2, STON1, STON1-GTF2A1L, STON2, SYNJ1, SYNJ2, SYT1, SYT11, SYT2, SYT8, SYT9, TACR1, TF, TFRC, TGFA, TGOLN2, TOR1A, TOR1B, TRIP10, UBA52, UBB, UBC, UBQLN1, UBQLN2, VAMP2, VAMP3, VAMP4, VAMP7, VAMP8, WASL, WNT5A
Column: EMS190879-supplement-Supplementary_Table_S1.xlsx-Supp_Table_S1-Unnamed_6

Genes (181): ACAP1, ACAP2, ACAP3, ADRB1, ADRB2, ADRB3, AGAP1, AGAP2, AP2A1, AP2A2, AP2B1, AP2M1, AP2S1, ARAP1, ARAP2, ARAP3, ARF6, ARFGAP1, ARFGAP2, ARFGAP3, ARRB1, ARRB2, ASAP1, ASAP2, ASAP3, CBL, CBLB, CBLC, CCR5, CDC42, CHMP1B, CHMP2A, CHMP2B, CHMP3, CHMP4A, CHMP4B, CHMP4C, CHMP5, CHMP6, CLTA, CLTB, CLTC, CLTCL1, CSF1R, CXCR1, CXCR2, CXCR4, DAB2, DNAJC6, DNM1, DNM1L, DNM2, DNM3, EEA1, EGF, EGFR, EHD1, EHD2, EHD3, EHD4, EPN1, EPN2, EPN3, EPS15, ERBB3, ERBB4, F2R, FGFR2, FGFR3, FGFR4, FLT1, GIT1, GIT2, GRK1, GRK2, GRK3, GRK4, GRK5, GRK6, GRK7, HGS, HLA-A, HLA-B, HLA-C, HLA-E, HLA-F, HLA-G, HRAS, HSPA1A, HSPA1B, HSPA1L, HSPA2, HSPA6, HSPA8, IGF1R, IL2RA, IL2RB, IL2RG, IQSEC1, IQSEC2, IQSEC3, ITCH, KDR, KIT, LDLR, LDLRAP1, MDM2, MET, MVB12A, MVB12B, NEDD4, NEDD4L, NTRK1, PARD3, PARD6A, PARD6B, PARD6G, PDCD6IP, PDGFRA, PIKFYVE, PIP4K2B, PIP5K1A, PIP5K1B, PIP5K1C, PLD1, PLD2, PRKCI, PRKCZ, PSD, PSD2, PSD3, PSD4, RAB11A, RAB11B, RAB11FIP1, RAB11FIP2, RAB11FIP3, RAB11FIP4, RAB11FIP5, RAB22A, RAB31, RAB4A, RAB5A, RAB5B, RAB5C, RABEP1, RBSN, RET, RNF41, RUFY1, SH3GL1, SH3GL2, SH3GL3, SH3GLB1, SH3GLB2, SH3KBP1, SMAP1, SMAP2, SMURF1, SMURF2, SNF8, SRC, STAM, STAM2, STAMBP, TFRC, TRAF6, TSG101, USP8, VPS25, VPS28, VPS36, VPS37A, VPS37B, VPS37C, VPS37D, VPS45, VPS4A, VPS4B, VTA1, WWP1
Column: EMS190879-supplement-Supplementary_Table_S1.xlsx-Supp_Table_S1-Unnamed_7

Genes (285): AAK1, ACAP1, ACAP2, ACAP3, ACTB, ACTG1, ACTR2, ACTR3, ADRB1, ADRB2, ADRB3, AGAP1, AGAP2, AGFG1, AGTR1, AMPH, AP2A1, AP2A2, AP2B1, AP2M1, AP2S1, APOB, ARAP1, ARAP2, ARAP3, AREG, ARF6, ARFGAP1, ARFGAP2, ARFGAP3, ARPC1A, ARPC2, ARPC3, ARPC4, ARPC5, ARRB1, ARRB2, ASAP1, ASAP2, ASAP3, AVP, AVPR2, BIN1, BTC, CBL, CBLB, CBLC, CCR5, CD3D, CD3G, CD4, CDC42, CFTR, CHMP1B, CHMP2A, CHMP2B, CHMP3, CHMP4A, CHMP4B, CHMP4C, CHMP5, CHMP6, CHRM2, CLTA, CLTB, CLTC, CLTCL1, COPS2, COPS3, COPS4, COPS5, COPS6, COPS7A, COPS7B, COPS8, CSF1R, CTTN, CXCR1, CXCR2, CXCR4, DAB2, DNAJC6, DNM1, DNM1L, DNM2, DNM3, DVL2, EEA1, EGF, EGFR, EHD1, EHD2, EHD3, EHD4, EPGN, EPN1, EPN2, EPN3, EPS15, EPS15L1, ERBB3, ERBB4, EREG, F2R, FCHO1, FCHO2, FGFR2, FGFR3, FGFR4, FLT1, FNBP1, FNBP1L, FZD4, GAK, GAPVD1, GIT1, GIT2, GPS1, GRB2, GRK1, GRK2, GRK3, GRK4, GRK5, GRK6, GRK7, HBEGF, HGS, HIP1, HIP1R, HLA-A, HLA-B, HLA-C, HLA-E, HLA-F, HLA-G, HRAS, HSPA1A, HSPA1B, HSPA1L, HSPA2, HSPA6, HSPA8, IGF1R, IGF2R, IL2RA, IL2RB, IL2RG, IL7R, IQSEC1, IQSEC2, IQSEC3, ITCH, ITSN1, ITSN2, KDR, KIAA0319, KIT, LDLR, LDLRAP1, LRP2, M6PR, MDM2, MET, MVB12A, MVB12B, NECAP1, NECAP2, NEDD4, NEDD4L, NEDD8, NTRK1, OCRL, PACSIN1, PACSIN2, PACSIN3, PARD3, PARD6A, PARD6B, PARD6G, PDCD6IP, PDGFRA, PICALM, PIK3C2A, PIKFYVE, PIP4K2B, PIP5K1A, PIP5K1B, PIP5K1C, PLD1, PLD2, PRKCI, PRKCZ, PSD, PSD2, PSD3, PSD4, RAB11A, RAB11B, RAB11FIP1, RAB11FIP2, RAB11FIP3, RAB11FIP4, RAB11FIP5, RAB22A, RAB31, RAB4A, RAB5A, RAB5B, RAB5C, RABEP1, RBSN, REPS1, REPS2, RET, RNF41, RPS27A, RUFY1, SCARB2, SGIP1, SH3GL1, SH3GL2, SH3GL3, SH3GLB1, SH3GLB2, SH3KBP1, SLC18A3, SLC2A8, SMAP1, SMAP2, SMURF1, SMURF2, SNAP91, SNF8, SNX18, SNX9, SRC, STAM, STAM2, STAMBP, STON1, STON1-GTF2A1L, STON2, SYNJ1, SYNJ2, SYT1, SYT11, SYT2, SYT8, SYT9, TACR1, TF, TFRC, TGFA, TGOLN2, TOR1A, TOR1B, TRAF6, TRIP10, TSG101, UBA52, UBB, UBC, UBQLN1, UBQLN2, USP8, VAMP2, VAMP3, VAMP4, VAMP7, VAMP8, VPS25, VPS28, VPS36, VPS37A, VPS37B, VPS37C, VPS37D, VPS45, VPS4A, VPS4B, VTA1, WASL, WNT5A, WWP1
Column: EMS190879-supplement-Supplementary_Table_S1.xlsx-Supp_Table_S1-Unnamed_8

Genes (14): ACTB, ACTR3, AP2A2, AP2B1, ARF6, ARPC4, CTTN, EHD1, HLA-A, PDCD6IP, PICALM, RAB5C, SRC, TF
Column: EMS190879-supplement-Supplementary_Table_S1.xlsx-Supp_Table_S1-Unnamed_11

Genes (20): AGFG1, AP2A1, AP2A2, ARPC2, ARRB1, ARRB2, CHMP7, CLTB, CTTN, CXCL16, CYTH4, DENND1A, FCER1G, FCGR1A, FCGR3A, GRB2, GRK6, GRN, HSPA8, IL10RA
Column: EMS190879-supplement-Supplementary_Table_S3.xlsx-Supp_Table_S3-Unnamed_1

Genes (20): INPPL1, LILRB1, MYO1E, MYO6, NECAP1, NECAP2, OCIAD1, PIK3CA, PIP5K1B, RAB35, RAB5B, SCAMP2, SH3GL2, SH3GL3, SIGLEC1, SIGLEC7, SIGLEC9, SYNJ2, TREM2, VAMP4
Column: EMS190879-supplement-Supplementary_Table_S3.xlsx-Supp_Table_S3-Unnamed_4

Genes (20): AP2A1, AP2A2, ARRB2, CHMP7, CLTB, CTTN, CXCL16, DENND1A, FCGR1A, GRK6, GRN, HSPA8, IL10RA, INPPL1, NECAP1, RAB35, RAB5B, SCAMP2, SH3GL3, SYNJ2
Column: EMS190879-supplement-Supplementary_Table_S3.xlsx-Supp_Table_S3-Unnamed_8; EMS190879-supplement-Supplementary_Table_S3.xlsx-Supp_Table_S3-Unnamed_15

Genes (10): AGFG1, ARRB1, CYTH4, FCGR3A, LILRB1, MYO1E, MYO6, NECAP2, OCIAD1, VAMP4
Column: EMS190879-supplement-Supplementary_Table_S3.xlsx-Supp_Table_S3-Unnamed_11

Genes (10): AP2A1, AP2A2, CTTN, CXCL16, GRK6, INPPL1, NECAP1, RAB35, RAB5B, SCAMP2
Column: EMS190879-supplement-Supplementary_Table_S3.xlsx-Supp_Table_S3-Unnamed_19

Paper: PMC7615786
